Source: Rummagene, which extracts columns of genes from supplementary tables. Genes are given as human symbols even where the study used another organism, and not in the table's order.

Genes (7): ATM, GSK3B, KLF2, MAPK1, NFE2L1, NRAS, PIK3CA
Column: 10528_2024_Article_10832.nxml-Table_2-Name

Genes (70): ABCC1, ACSF2, ACSL4, ACVR1B, AGPAT3, ALOX12, ALOX12B, ALOX15, ALOX15B, ALOX5, ALOXE3, ATF3, ATM, ATP5MC3, BAP1, BECN1, BRPF1, CD82, CDO1, CHAC1, CHP1, CS, CYB5R1, CYBB, DUOX1, DUOX2, EGFR, ELOVL5, EMC2, FADS1, FBXW7, G6PD, GOT1, GPAT4, HMOX1, HRAS, IDH1, INTS2, IREB2, KEAP1, KRAS, LONP1, LPCAT3, MAPK1, MAPK3, MMD, MYB, NCOA4, NOX1, NOX3, NOX4, NOX5, NRAS, OSBPL9, PEX12, PGD, PHKG2, PRKAA1, PRKAA2, PTEN, RPL8, SLC1A5, SOCS1, TAFAZZIN, TF, TGFBR1, TNFAIP3, TP53, VDAC2, ZEB1
Column: 10528_2024_10832_MOESM5_ESM.docx-0-Gene_Symbol

Genes (70): ACADSB, ACO1, ACSL1, ADAM23, AEBP2, AGPS, AMN, CDCA3, CGAS, CIRBP, CLTRN, CPEB1, CYGB, CYP4F8, DCAF7, DDR2, DLD, DNAJB6, ELAVL1, FADS2, FAR1, GRIA3, GSK3B, GSTZ1, HDDC3, IFNG, IL6, KDM5A, KLF2, LCE2C, LIFR, LYRM1, MAPK8, MDM2, MDM4, MICU1, MLLT1, MTCH1, MYCN, NDRG1, PAQR3, PEBP1, PEX2, PEX3, PEX6, PHF21A, POM121L12, POR, PRKCA, PTPN6, QSOX1, SIRT3, SLC11A2, SLC39A7, SLC7A11, SMAD7, SMG9, SMPD1, SNCA, STING1, TFRC, TGFB1, TIMM9, TOR2A, TRIM26, TRIM46, TTPA, WWTR1, YAP1, YTHDC2
Column: 10528_2024_10832_MOESM5_ESM.docx-0-Gene_Symbol_1

Genes (70): ABHD12, ACSL3, AHCY, AIFM2, AKR1C1, AKR1C2, AKR1C3, AR, ARF6, ATF2, ATF4, BCAT2, BRD2, BRD3, BRD4, BRDT, CA9, CBS, CD44, CDKN1A, CISD1, CISD2, CP, DECR1, FH, FTH1, FTMT, FXN, GCH1, GCLC, GDF15, GPX4, ISCU, KDM3B, LAMP2, MIB1, MTOR, MUC1, NCOA3, NEDD4, NEDD4L, NFE2L2, NFS1, NR4A1, NR5A2, P4HB, PANX2, PARK7, PIK3CA, PML, PPARA, PRDX1, PRDX6, PROM2, RNF113A, RPTOR, RRM2, SCD, SIAH2, SLC40A1, SQSTM1, SRC, SREBF1, SREBF2, STAT3, STK11, SUV39H1, TFAM, TFAP2A, TP63
Column: 10528_2024_10832_MOESM5_ESM.docx-0-Gene_Symbol_2

Genes (70): ABCC5, AKT1S1, BEX1, CAMKK2, CAV1, CDC25A, CDH1, CHMP5, CHMP6, CISD3, COPZ1, CREB1, CREB3, CREB5, DHODH, ETV4, EZH2, FABP4, FTL, GALNT14, GSTM1, HIF1A, HSF1, HSPB1, KDM4A, KIF20A, KLHDC3, LCN2, MAP1LC3B, MAP1LC3C, MEF2C, MGST1, MLST8, MPC1, MTF1, NF2, NUPR1, OTUB1, PARP1, PARP10, PARP11, PARP12, PARP14, PARP15, PARP16, PARP2, PARP3, PARP4, PARP6, PARP8, PARP9, PCBP1, PDK4, PDSS2, PEDS1, PLA2G6, PTGS2, PTPN18, RARRES2, RBMS1, SAT1, SIRT1, SIRT6, SLC3A2, SRSF9, TRIB2, USP11, USP35, VCP, VDAC3
Column: 10528_2024_10832_MOESM5_ESM.docx-0-Gene_Symbol_3

Genes (70): ACSL5, ACSL6, ADCY10, ATG16L1, ATG5, ATG7, CCT3, COQ2, CTH, CTSB, DKK1, DPP4, ECH1, ENO1, ERBB2, FDFT1, FOXC1, FSCN1, GCLM, GGT1, GJA1, GPD2, GPX3, GSS, H2AC1, HAMP, HELLS, HMGB1, HMGCR, HNRNPA1, IDH2, JUN, KAT5, MAP1LC3A, MAT2A, NFKB1, NKAP, NR1H4, PANX1, PCBP2, PIR, PKM, PRKCB, PRNP, PSEN1, RACK1, RELA, RPL7, RPS3A, SAT2, SESN2, SKP2, SLC38A1, SLC39A14, SLC39A8, SNAI2, SOX2, SP1, SPARC, STEAP3, STUB1, STYK1, TIGAR, TLR4, TNF, TXNRD1, VDAC1, XRCC6, YWHAE, ZFP36
Column: 10528_2024_10832_MOESM5_ESM.docx-0-Gene_Symbol_4

Genes (70): ABCB10, ABCB6, ADIPOR1, ALAS2, ALKBH5, ASAH2, ATF6, BACH1, BMAL1, BSG, C19orf12, CCL5, CEP290, COMMD10, CSRP2, CUL4A, CUL4B, DAZAP1, DCAF8, DDB1, EFEMP1, EMP1, EP300, ERCC6, ESR1, FBLN1, FXR1, FZD7, GABPB1, H1-1, H1-10, H1-2, H1-3, H1-4, H1-5, H2AX, HCAR1, HLF, ITGB8, JAM3, KDM5C, LASP1, LTF, METTL14, NFE2L1, NGLY1, NOTCH2, PCDHB14, PLIN2, RBX1, RETREG1, RHOT1, SCGB1D2, SEMA5A, SETDB1, SLIRP, SPHK1, SQLE, STOML2, TMED8, TRPV4, TTBK2, TYRO3, UBE2D3, WDR76, YME1L1, YTHDF2, YY1, YY2, ZSCAN25
Column: 10528_2024_10832_MOESM5_ESM.docx-0-Gene_Symbol_5

Genes (9): ATM, GSK3B, HMGCR, KLF2, MAPK1, NFE2L1, NRAS, PIK3CA, VDAC3
Column: 10528_2024_10832_MOESM6_ESM.docx-0-mRNA

Genes (10): ATM, GSK3B, HMGCR, KLF2, MAPK1, NFE2L1, PCBP1, PIK3CA, RPL8, VDAC3
Column: 10528_2024_10832_MOESM7_ESM.docx-0-mRNA

Genes (19): BCL11A, CDK7, HDAC1, IRF4, LMO2, MEF2A, MYB, PAX5, PBX3, POU2F2, RUNX1T1, RUNX3, STAT5B, TBL1XR1, TCF12, TCF3, TFAP4, ZEB1, ZNF384
Column: 10528_2024_10832_MOESM7_ESM.docx-0-TF

Paper: PMC12271295
